Source: Rummagene, which extracts columns of genes from supplementary tables. Genes are given as human symbols even where the study used another organism, and not in the table's order.

Genes (5): TOP3B, TOP1, TOP2B, TOP2A, TOP3A
Column: v1.xml-Table_1-Unnamed_0

Paper: PMC11283972
